Source: Rummagene, which extracts columns of genes from supplementary tables. Genes are given as human symbols even where the study used another organism, and not in the table's order.

Genes (5): TP53, EP400, ETV6, MDM2, BCL10
Column: 12885_2019_Article_5394.nxml--cfDNA_CSF

Genes (7): HSP90AB1, MYD88, KMT2D, CD79B, KIT, BCL2, CDKN1B
Column: 12885_2019_Article_5394.nxml--by_mutation_affected_genes

Genes (73): LTF, BTK, FAT1, ITGB2, SYNE1, PTPRT, HSP90AB1, PBRM1, PIM1, SOCS1, DST, BCR, IDH2, MAGI1, CD79B, MLLT3, FES, SETD2, LRP1B, POLR3A, CCND2, CARD11, MYD88, BCL6, KMT2D, CDKN1B, HLA-B, MYC, KEAP1, RECQL4, BLNK, KIT, ATM, TBL1XR1, IRF4, HSP90AA1, MDM2, ASXL1, ETS1, PAX5, NIN, ERBB4, TP53, EP400, TCL1A, FANCM, FN1, ADGRL3, STAT3, BCL2, STAT4, MCL1, CSMD3, MN1, ETV6, FOXO1, DPYD, PRDM1, MTRR, CREBBP, FOXP1, SLCO1B1, TFE3, SEPTIN9, EPHA5, EPHA3, BCL10, RNF213, HLA-C, ARID5B, TOP1, PCBP1, PPM1D
Column: 12885_2019_5394_MOESM1_ESM.docx-1-gene
Caption: DNA Blood Mini Kit (Qiagen GmbH, Hilden/Germany). Somatic variants were detected by next-generation sequencing (TUM0**1**)  Supplemental digital content: 1. Genes covered in the TUM01 NGS tumor panel: list of all genes covered by the panel. 2. Primer and Probes for TaqMan-Assays: sequence of primers used for TaqMan-Assays. 3. Digitial droplet PCR: detailed description of PCR as performed for this study, illustrated by Additional file 2: Figure S1 and Additional file 3: Figure S2. 4. Specific Mutation Pattern of Tumors: list of all detected mutations in the tumors of this study population with detailed explanation on position, kind of mutation, amino acid change and nucleotide change. 5. BioAnalyzer – cfDNA: description of fragment size distribution, illustrated by Additional file 4: Figure S3. (DOCX 60 kb)

Paper: PMC6397454
